Source: Rummagene, which extracts columns of genes from supplementary tables. Genes are given as human symbols even where the study used another organism, and not in the table's order.

Genes (31): ACTN4, ANLN, ARHGAP24, ARHGDIA, CD2AP, CFHR5, COL4A3, COL4A4, COL4A5, COQ2, COQ8B, CUBN, DGKE, DSTYK, FN1, HNF1B, INF2, LAMB2, LMX1B, MYH9, MYO1E, NPHS1, NPHS2, PAX2, PLCE1, PTPRO, REN, TRPC6, TTC21B, UMOD, WT1
Column: 12882_2014_864_MOESM1_ESM.docx-0-Gene
Caption: firstly removed non-coding, synonymous and common variants (minor allele frequency, MAF >0.005 in the **1**)  Additional file 1: Table S1: 32 genes known to be associated with non-syndromic familial nephropathy and/or kidney disease with phenotypes compatible with those in the 3 families. (DOCX 18 KB)

Paper: PMC4233041
